Paper: PMC12800372
Source: Rummagene, which extracts columns of genes from supplementary tables. Genes are given as human symbols even where the study used another organism, and not in the table's order.

Column: mmc14.xlsx-Input_gene_list-Genes
Genes (57): ABCA7, ADAM11, ANKRD13A, ANO9, ANXA9, APOL2, ATP6V0E1, BCAR1, BHMT2, BRD3OS, C17orf75, C19orf44, CAPG, CAPZA1, CETP, COMT, CRLF1, DPH7, ERO1A, ETNK2, FNDC7, GIPC1, GPR139, HAO2, HPSE, HTATIP2, LAP3, LRRC72, LZTR1, NAXD, NFE2, NIPAL3, NR2C1, NSL1, NUFIP1, OPN4, P4HTM, PCDHGC4, PDAP1, PPP1R12C, PRXL2A, RAB14, RORC, SEC13, SLC31A2, STAC2, TCEA3, TGM6, THEMIS2, TICAM1, TMEM25, TMEM41A, TRIM35, UBE2L6, ULK1, URM1, ZNF124
